Paper: PMC11957801
Gene lists read by software from the paper's tables and supplementary files (Rummagene). Names were converted to human gene symbols, whatever the organism studied; row order is not kept.

Column: mmc1.docx-1-Unnamed_0
Genes (5): CD68, CD80, CD86, MRC1, SELPLG
